Paper: PMC8249873
Gene lists read by software from the paper's tables and supplementary files (Rummagene). Names were converted to human gene symbols, whatever the organism studied; row order is not kept.

Column: fcell-09-631413.nxml--Gene
Caption: All siRNAs were synthesized by RiboBio (RiboBio, China); the siRNA sequences are listed in **Table 1**  List of primer sequences used for qPCR18SVEGFR2HMOX1NQO-1FTLXBP1sERN1ATF6ATF4ERO1αHSPA5DDIT3IL6IL8VEGF-AVEGF-BVEGF-CPDGFAIL-1βCCL2BMP2INHBANRP1ADAM9DNAJB9ERO1BTMB1M6LMAN1TIMP3ICAM1YBX3METEGFR
Genes (24): ADAM9, ATF4, ATF6, BMP2, CCL2, CXCL8, DDIT3, DNAJB9, EGFR, ERN1, ERO1B, FTL, HMOX1, HSPA5, ICAM1, IL6, INHBA, KDR, LMAN1, MET, NRP1, PDGFA, TIMP3, YBX3
